Gene lists read by software from the paper's tables and supplementary files (Rummagene). Names were converted to human gene symbols, whatever the organism studied; row order is not kept.

Genes (10): ATF6 CHGA DDIT3 GAPDH LGR5 LYZ MUC2 NOTCH1 SMARCA4 VIL1
Column: 13287_2021_Article_2361.nxml--Primers
Caption: after normalization to those of GAPDH. The primer sequences used are listed in Table **1**  Primer sequences for qPCRGAPDHKi67LGR5LYZMUC2CHGAVILBRG1NOTCH1CHOPATF6tXBP1sXBP1

Paper: PMC8117327
